Gene lists read by software from the paper's tables and supplementary files (Rummagene). Names were converted to human gene symbols, whatever the organism studied; row order is not kept.

Genes (1346): ABCB4, ABL1, ACE, ACE2, ACER3, ACIN1, ACKR2, ACSL4, ACTN4, ACVR1, ACVR1C, ADA, ADAM12, ADAM15, ADAM17, ADAM8, ADAMTS12, ADCYAP1, ADGRF5, ADM, ADORA2B, ADRA1A, ADRA1B, ADRA1D, ADRB3, AEBP1, AGER, AGR2, AGT, AGTR1, AHR, AIP, AKT1, AKT2, AKT3, ALB, ALDH1A2, ALDH2, ALOX15, ALPL, AMH, ANGPT1, ANGPT2, ANXA7, APBB2, APC, APOA1, APOE, APP, AR, ARF6, ARHGAP21, ARHGAP31, ARHGDIG, ARID1A, ARID1B, ARID3B, ARNT, ARNT2, ARRB1, ASXL1, ASXL2, ATF1, ATF2, ATF3, ATF4, ATM, ATN1, ATP7B, AURKB, AZGP1, B4GALT6, BAG1, BAG6, BAK1, BAX, BCAR1, BCL10, BCL11B, BCL2L1, BCL2L11, BCL6, BCO1, BCO2, BCOR, BDKRB1, BDKRB2, BDNF, BGN, BICC1, BIRC5, BMI1, BMP2, BMP4, BMP6, BMP7, BMPER, BMPR2, BNIP3L, BRCA1, BRD2, BRD4, BSCL2, BSG, BTG2, BTNL2, C1QA, C1QTNF12, C3AR1, C5, C9, CACNA2D1, CALCA, CALR, CAMP, CARM1, CASP3, CASP7, CASP8, CASR, CASZ1, CAT, CAV1, CBFB, CBL, CBLC, CBX1, CBX5, CCL18, CCL19, CCL2, CCL20, CCL21, CCL3L3, CCL5, CCN1, CCN2, CCN3, CCN5, CCN6, CCND1, CCR1, CCR2, CCR5, CD14, CD24, CD244, CD28, CD36, CD38, CD40, CD40LG, CD44, CD5L, CD86, CDC42, CDH1, CDH11, CDK19, CDK2, CDK7, CDK9, CDKN1A, CDKN1B, CDKN2A, CDX2, CEBPA, CEBPB, CEBPE, CELF1, CFTR, CGAS, CHADL, CHD4, CHD5, CHI3L1, CHRM3, CHRNA7, CHUK, CIC, CIDEC, CIP2A, CITED2, CLCA2, CLCN3, CLEC12A, CLEC1B, CLEC2A, CLEC4E, CLEC4G, CLOCK, CLTC, CNDP2, CNOT7, CNR1, CNTF, COL11A1, COL18A1, COL1A2, COL3A1, COL4A3, COL9A1, COLEC12, COLQ, COMMD1, COP1, CORT, CR1L, CREB1, CREBBP, CREM, CRK, CRKL, CRP, CRTAP, CSF1, CSF2, CSF3, CSNK2A1, CSRP3, CST5, CTBP1, CTCF, CTLA4, CTNNB1, CTNNBIP1, CTSB, CTSG, CUL3, CUL4A, CUL4B, CUX1, CUZD1, CX3CL1, CX3CR1, CXCL10, CXCL11, CXCL12, CXCL16, CXCL2, CXCL3, CXCR3, CXCR4, CYBA, CYBB, CYP2J2, CYP4A11, CYP51A1, CYP7A1, DAB2IP, DACH1, DBI, DCAF1, DCN, DCTN4, DDIT3, DDR1, DDR2, DDX5, DEF6, DEPTOR, DES, DGCR8, DHX9, DICER1, DIO2, DKK1, DLL4, DMD, DMP1, DNAJA1, DNASE2, DNMT1, DNMT3A, DNMT3B, DNMT3L, DOCK8, DSG1, DSP, DUSP1, DUSP5, DYNLL1, DYRK1A, DYSF, E2F1, E2F7, E2F8, EBF1, EBI3, ECM1, ECSIT, EDA, EDN1, EDN3, EDNRA, EEF1A1, EFNA1, EFNA2, EFNA3, EFNA4, EFNA5, EGF, EGFR, EGLN1, EGLN3, EGR1, EGR2, EGR3, EHD2, EHMT1, EIF2A, EIF2AK3, EIF2AK4, EIF2S1, EIF4E, EIF4E2, EIF4EBP1, EIF4EBP2, EIF5A, ELANE, ELAVL1, ELF3, ELF4, ELK1, ELK3, ELK4, ELL, ENG, EOMES, EP300, EPAS1, EPCAM, EPHB1, EPHX2, EPO, ERBB2, ERBB3, ERBB4, ERBIN, EREG, ERG, ERN1, ERVW-1, ESR1, ESR2, ESRRA, ETS1, ETS2, ETV1, ETV4, ETV5, EZH2, F2, F2R, F2RL1, F2RL3, F3, F7, FAAH, FADD, FAM3B, FANCA, FANCC, FAS, FASLG, FBN1, FBXO2, FBXO25, FBXO32, FBXO42, FBXW7, FCER1A, FEM1A, FEV, FFAR3, FGF1, FGF13, FGF19, FGF2, FGF7, FGFR1, FGFR2, FGFR3, FGFR4, FH, FKBP1A, FKBP4, FLI1, FLT3, FMR1, FN1, FNDC5, FOLR1, FOS, FOSB, FOSL1, FOSL2, FOXA1, FOXC1, FOXC2, FOXM1, FOXO1, FOXO3, FOXO4, FOXP3, FSHB, FSTL1, FUS, FUT8, FYN, FZD9, GAB2, GABBR1, GADD45B, GAPDH, GAS6, GAST, GATA1, GATA2, GATA3, GATA4, GATA6, GC, GCG, GCLM, GCNT1, GDF2, GDF9, GDNF, GFI1, GH1, GIP, GIPR, GJA1, GJC1, GLI1, GLI2, GLI3, GLIS2, GMNN, GNA12, GNA14, GNA15, GNAQ, GNB3, GNE, GNLY, GNRH1, GPD1, GPER1, GPI, GPR132, GPR84, GPS2, GPX1, GRB10, GRB2, GREM1, GRHL2, GRM5, GSC, GSK3B, GSTK1, H1-6, HBB, HCAR2, HDAC1, HDAC2, HDAC3, HDAC4, HDAC6, HDC, HDGF, HES7, HGF, HIC1, HIF1A, HIPK1, HIPK2, HIRA, HLX, HMGA1, HMOX1, HNF1B, HNF4A, HNRNPA2B1, HNRNPAB, HNRNPD, HNRNPK, HOXA10, HOXA3, HOXA9, HOXC8, HOXD10, HOXD3, HPSE, HR, HRAS, HSD11B1, HSF1, HSPA9, HSPB2, HSPG2, HTR2A, HTT, ICAM1, ICMT, ID1, ID2, ID3, IDH1, IDH2, IDO1, IFI16, IFIH1, IFNA2, IFNA4, IFNAR1, IFNAR2, IFNB1, IFNE, IFNG, IFNGR1, IFNL1, IFNL3, IFNL4, IFNLR1, IFT88, IGBP1, IGF1, IGF1R, IGF2, IGF2BP1, IGF2BP3, IGFBP1, IGFBP2, IGFBP3, IHH, IKBKB, IKBKE, IKBKG, IKZF1, IKZF3, IL10, IL10RA, IL11, IL11RA, IL12B, IL13, IL15, IL17A, IL17F, IL17RC, IL18, IL1A, IL1B, IL1R1, IL1RN, IL2, IL21, IL22, IL27, IL2RG, IL3, IL33, IL37, IL4, IL5, IL6, IL6R, IL6ST, IL7, IL9, ILK, ING2, INHA, INHBA, INHBB, INS, INSIG1, INSR, IQGAP2, IRAK3, IRAK4, IRF1, IRF2, IRF3, IRF4, IRF5, IRF7, IRF8, IRF9, IRS1, ITGA1, ITGA4, ITGA5, ITGA6, ITGA9, ITGAL, ITGAV, ITGB1, ITGB1BP1, ITGB2, ITGB3, ITGB6, ITGB8, ITK, JAG1, JAG2, JAK1, JAK2, JMJD1C, JUN, JUNB, JUND, KAT2B, KDM1A, KDM2B, KDM3A, KDM5B, KDM6B, KDM8, KEAP1, KIF3A, KISS1R, KIT, KITLG, KL, KLF10, KLF11, KLF17, KLF2, KLF3, KLF4, KLF6, KLRB1, KMT2D, KNG1, KRAS, KRT14, KRT17, L1CAM, LAMA4, LAMA5, LAMB1, LAMTOR5, LASP1, LATS1, LATS2, LCK, LCN2, LDLR, LECT2, LEP, LEPR, LGALS1, LGALS3, LGALS3BP, LGMN, LGR4, LGR5, LHX2, LIF, LILRB1, LIPE, LLGL2, LMNA, LMNB1, LMO1, LNX2, LONP1, LOXL2, LPA, LPAR1, LRAT, LRP6, LRPAP1, LTBP1, LTBR, LTF, LY6E, LY6K, LYL1, LYN, MADD, MAFF, MAFG, MAP2K1, MAP2K2, MAP2K3, MAP2K4, MAP2K5, MAP2K6, MAP2K7, MAP3K1, MAP3K14, MAP3K21, MAP3K3, MAP3K5, MAP3K7, MAP3K8, MAPK1, MAPK12, MAPK14, MAPK3, MAPK6, MAPK7, MAPK8, MAPK9, MAPKAP1, MAPKAPK2, MAPT, MARK2, MARK4, MAVS, MAX, MBD3, MBTD1, MECOM, MEF2A, MEF2C, MEF2D, MEMO1, MERTK, MESP1, MESP2, MET, MGAT3, MGP, MIB1, MICU1, MIF, MITF, MKNK1, MKNK2, MLX, MLXIP, MMP1, MMP13, MMP14, MMP2, MMP3, MMP7, MMP8, MMP9, MN1, MNT, MOG, MRC1, MRTFA, MRTFB, MSC, MSI2, MSR1, MST1, MSTN, MSX2, MTA1, MTA3, MTF1, MTOR, MTPN, MUC1, MUC4, MYB, MYBPC3, MYC, MYCN, MYD88, MYOC, MYOCD, MYOD1, MYRF, MYT1, NAB2, NAMPT, NCF1, NCOA2, NCOA4, NCR3, NCSTN, NDRG1, NEDD4, NEDD9, NEK7, NELFA, NELFB, NEUROG1, NFAT5, NFATC2, NFATC3, NFE2L2, NFIB, NFIL3, NFIX, NFKB1, NFKB2, NFKBIA, NFKBIB, NFX1, NFYA, NGF, NGFR, NGLY1, NKX2-1, NKX2-3, NKX2-5, NKX3-1, NLRC5, NLRP12, NLRP3, NME1, NME3, NOD1, NOD2, NOS1, NOS2, NOS3, NOSTRIN, NOTCH1, NOTCH3, NOTCH4, NOX1, NOX4, NPC1, NPC2, NPPB, NPR1, NR0B2, NR1H2, NR1H3, NR1H4, NR3C1, NR3C2, NR4A1, NR4A2, NR4A3, NR5A2, NRAS, NRF1, NRG1, NRIP1, NSD2, NSUN6, NT5E, NTRK1, NTRK2, NUMB, NUMBL, NUPR1, OCLN, OGA, OLR1, ONECUT2, OPRK1, OPRM1, ORMDL3, OSM, OSMR, OTX2, P2RY2, PADI2, PADI4, PAF1, PARD6A, PARG, PARP1, PARP14, PARP9, PAX3, PAX5, PAX7, PBRM1, PCGF2, PDE4B, PDGFB, PDLIM1, PDLIM2, PDPK1, PDX1, PELP1, PEMT, PEX5L, PGR, PHF12, PHLPP1, PIAS3, PIAS4, PIK3CA, PIK3CG, PIK3R1, PIK3R2, PIN1, PITX2, PKD1, PKM, PKP2, PLA2G4A, PLA2G6, PLA2R1, PLAAT4, PLAG1, PLAT, PLAU, PLAUR, PLCD1, PLG, PLK2, PLK4, PLN, PLP1, PML, PNPT1, POLDIP3, POMC, POR, POSTN, POU2F1, POU5F1, PPARA, PPARD, PPARG, PPARGC1A, PPARGC1B, PPID, PPIF, PPIG, PPP1CA, PPP1R13L, PPP1R15A, PPP1R15B, PPP2CA, PPP3CA, PPT1, PRAG1, PRAME, PRDM1, PRDM16, PRDM5, PRDX4, PRF1, PRKAA1, PRKAA2, PRKACA, PRKAG3, PRKCA, PRKCB, PRKCD, PRKCE, PRKCQ, PRKCZ, PRKD1, PRKG1, PRL, PRMT1, PRNP, PROC, PROCR, PROK1, PROKR1, PRTN3, PSEN1, PSEN2, PSMB11, PSMB9, PTAFR, PTBP1, PTCH1, PTEN, PTGDR, PTGER2, PTGER4, PTGES, PTGS1, PTGS2, PTH, PTH1R, PTHLH, PTK2, PTK2B, PTP4A1, PTP4A3, PTPN1, PTPN11, PTPN23, PTPN3, PTPRE, PTPRJ, PTTG1, PTX3, RAB7A, RABL6, RAC1, RACK1, RAD21, RAD9A, RAF1, RAMP3, RANBP9, RARA, RARB, RARG, RASGRF1, RASSF1, RB1, RB1CC1, RBL1, RBP4, RBPJ, RCE1, REG3G, REL, RELA, RET, RETNLB, RGS1, RHO, RHOA, RHOB, RICTOR, RIGI, RIPK2, RLIM, RNASEH2A, RNASEH2B, RND3, RNF11, RNF8, ROCK1, ROCK2, ROR1, RORA, RORC, RPA1, RPS6KA4, RPS6KA5, RPS6KB1, RPS6KB2, RPS7, RPSA, RPTOR, RRP1B, RTKN, RUNX1, RUNX2, RUNX3, RUVBL1, RXFP2, RXRA, S100A11, S100A4, S100A6, S100A7, S100A8, S100A9, S1PR1, S1PR2, S1PR3, SAA1, SAFB, SAMSN1, SASH1, SATB1, SATB2, SAV1, SBDS, SCAP, SCARA3, SCARA5, SCARB1, SCARB2, SCD, SCUBE3, SCX, SDCBP, SEL1L, SELE, SEMA7A, SERPINA3, SERPINC1, SERPINE1, SERPINE2, SERPINF1, SERPINH1, SETD2, SF1, SFN, SFRP1, SFTPA1, SH3KBP1, SH3RF1, SH3TC2, SHARPIN, SHC1, SHH, SIM1, SIN3A, SIN3B, SIRPA, SIRT1, SIRT2, SIRT3, SKIL, SLC19A1, SLC25A13, SLC2A1, SLC39A8, SLC9A3, SLIT2, SMAD1, SMAD2, SMAD3, SMAD4, SMAD5, SMAD7, SMARCA2, SMARCA4, SMARCB1, SMARCD3, SMYD5, SNAI1, SNAI2, SNCA, SND1, SNW1, SOAT1, SOCS1, SOCS3, SOCS6, SOD1, SOD2, SOD3, SOX1, SOX2, SOX3, SOX4, SOX6, SOX9, SP1, SP100, SP110, SP2, SP3, SPARC, SPDEF, SPHK1, SPHK2, SPI1, SPINT1, SPON2, SPP1, SPRY1, SPRY2, SPTAN1, SPTBN1, SQSTM1, SRC, SRD5A1, SREBF1, SREBF2, SRF, SRGN, SRPK1, SS18, ST14, ST6GALNAC1, STAG1, STAR, STAT1, STAT2, STAT3, STAT4, STAT5A, STAT5B, STAT6, STAU1, STIM1, STING1, STK11, STOX1, STRA6, STS, STUB1, SULF1, SULF2, SULT1E1, SUMO2, SUMO3, SUV39H1, SUZ12, SYK, SYVN1, TAB1, TAC1, TAF4, TAF4B, TAL1, TAP1, TARBP2, TAS1R3, TBK1, TBX5, TBXT, TCF3, TCF4, TCF7L1, TCF7L2, TDO2, TEAD1, TEAD2, TEAD3, TEAD4, TENM1, TERF2IP, TERT, TET2, TET3, TFAP2A, TFAP2C, TFAP4, TFPI2, TFRC, TGFA, TGFB1, TGFB1I1, TGFB2, TGFB3, TGFBR1, TGFBR2, TGFBR3, TGM2, THBS1, THBS4, THPO, THRB, TICAM1, TIFA, TIGAR, TIMP1, TIMP3, TLR1, TLR2, TLR3, TLR4, TLR5, TLR7, TLR9, TMPO, TMSB4X, TNC, TNF, TNFAIP3, TNFRSF11A, TNFRSF11B, TNFRSF12A, TNFRSF14, TNFRSF1A, TNFRSF1B, TNFRSF8, TNFSF10, TNFSF11, TNFSF12, TNFSF13, TNFSF13B, TNFSF14, TNK1, TP53, TP63, TP73, TRADD, TRAF1, TRAF2, TRAF3, TRAF3IP2, TRAF6, TREM1, TREM2, TREX1, TRH, TRIB3, TRIM24, TRIM29, TRIM37, TRIM59, TRPS1, TRPV4, TSC2, TSHR, TWIST1, TWIST2, TXN, TXNIP, TYROBP, UBA7, UBE2I, UBE3A, UCP1, UGCG, UPF2, USF1, USP18, USP6, VCAM1, VCAN, VCP, VDR, VEGFA, VGLL3, VHL, VIPR1, VLDLR, VSIR, VTN, WBP2, WNT1, WNT3A, WNT5A, WNT5B, WT1, WWOX, WWTR1, XBP1, XDH, XIAP, XPA, XRCC5, YBX1, YY1, ZBP1, ZBTB16, ZBTB17, ZBTB33, ZBTB7A, ZEB1, ZEB2, ZFP36, ZFYVE16, ZMIZ1, ZNF148, ZNF202, ZNF217, ZNF219, ZNF395, ZNF451, ZNF536, ZNF652
Column: 41467_2022_33116_MOESM8_ESM.xlsx-Supplementary_Data_5-Supplementary_Data_5_The_list_of_upstream_regulators_of_UBA6_dependent_genes_in_4T1_tumor_cells_using_IPA
Caption: by inflammatory cytokines, such as TNF-α, IFNα, and IFNγ (Fig. 4a–c and Supplementary Fig. **5**)  Supplementary Data 5

Paper: PMC9478149
